Paper: PMC11301968
Source: Rummagene, which extracts columns of genes from supplementary tables. Genes are given as human symbols even where the study used another organism, and not in the table's order.

Column: 12967_2024_5549_MOESM1_ESM.docx-0-Gene
Genes (7): GAPDH, SOX2, MICB, POU5F1, PTGS2, MICA, PVR
